Paper: PMC9826822
Gene lists read by software from the paper's tables and supplementary files (Rummagene). Names were converted to human gene symbols, whatever the organism studied; row order is not kept.

Column: main.nxml--Cluster_1
Caption: of DNA-bound proteins that colocalize with RB in each cluster of RB ChIP-seq regions (**Table 1**)  Top ten predicted colocalization partners of RB in each k-means cluster (k = 8)FOSL2JUNFOSL1FOSTEAD1JUNDSMARCC1TEAD4CEBPBBCL3
Genes (10): E2F1, KMT2D, NELFA, NELFE, PHF8, POLR2A, RB1, TASOR, TFDP1, XRN2

Column: main.nxml--Cluster_2
Genes (10): E2F1, E2F4, KMT2D, NELFA, NELFE, PAF1, PHF8, POLR2A, RB1, XRN2

Column: main.nxml--Cluster_3
Genes (10): BRD4, E2F1, FOS, JUN, JUND, POLR2A, RB1, SP1, STAT3, TBP

Column: main.nxml--Cluster_4
Genes (10): CEBPB, FOSL2, FOXA1, JUN, MAX, NR1H3, REST, RUNX1, TEAD4, USF1

Column: main.nxml--Cluster_5
Genes (10): CEBPB, DAXX, FOS, FOSL1, FOSL2, HES2, JUN, JUND, TEAD1, TEAD4

Column: main.nxml--Cluster_6
Genes (10): BRD9, CTCF, CTCFL, ICE1, RB1, SMC1A, SMC3, SRF, SUMO1, ZNF654

Column: main.nxml--Cluster_7
Genes (10): E2F1, E2F4, NELFA, NELFE, PAF1, PHF8, POLR2A, RB1, TFDP1, XRN2

Column: main.nxml--Cluster_8
Genes (10): BCL3, CEBPB, FOS, FOSL1, FOSL2, JUN, JUND, SMARCC1, TEAD1, TEAD4
